Paper: PMC10890982
Source: Rummagene, which extracts columns of genes from supplementary tables. Genes are given as human symbols even where the study used another organism, and not in the table's order.

Column: 13555_2024_1097_MOESM1_ESM.pdf-1-Unnamed_0
Genes (13): ADH1B CCL27 CRIP1 CRY2 MYL9 POSTN PPARGC1A RAI2 RCAN2 SCGB1D2 TPPP WIF1 ZNF273

Column: 13555_2024_1097_MOESM1_ESM.pdf-1-Unnamed_1
Genes (13): APOC1 AQP9 EPCAM FADS1 IGFBP6 KRT15 KRT19 LPL MSMB NPY1R NR3C2 PLLP SCGB2A1

Column: 13555_2024_1097_MOESM1_ESM.pdf-1-Unnamed_2
Genes (13): ACTG2 BTC C7 CA6 COL21A1 MFAP5 RERGL TIMP3 TMEM47 TNNI2 TSPAN8 ZBTB16 ZSCAN18

Column: 13555_2024_1097_MOESM1_ESM.pdf-1-Unnamed_3
Genes (13): CDH3 CDKN3 CXCL13 DHRS9 HPSE IFI44 KIF20A MPHOSPH6 MPZL2 NAMPT PDZK1IP1 PPIF TRIM22

Column: 13555_2024_1097_MOESM1_ESM.pdf-1-Unnamed_4
Genes (13): ALDH1A3 APOBEC3A ATP10B DSG3 EPHA2 EREG FOXE1 HBEGF HYAL4 SERPINB1 TPX2 TTC39A TYMP

Column: 13555_2024_1097_MOESM1_ESM.pdf-1-Unnamed_5
Genes (13): ATP12A MX2 OAS1 OAS2 OAS3 PI3 PLA2G3 PLAT PLSCR1 PNP RHCG SERPINB13 XAF1

Column: 13555_2024_1097_MOESM1_ESM.pdf-1-Unnamed_6
Genes (13): AKR1B10 BCL2A1 BMAL2 IL36G KLK10 KLK6 PGLYRP4 PRKCQ PRSS3 RGS1 SPC25 TIGAR TMPRSS4

Column: 13555_2024_1097_MOESM1_ESM.pdf-1-Unnamed_7
Genes (12): CLEC7A IFIH1 NOD2 PRDM1 RTP4 SAMSN1 SLC5A1 SOD2 SPRR1A SPRR1B SPRR3 STIL

Column: 13555_2024_1097_MOESM1_ESM.pdf-1-Unnamed_8
Genes (13): CALML3 CHAC1 CXCR4 EPHX3 FOSL1 GDPD3 OTUB2 PGBD5 PLBD1 TNIP3 WNT5A XDH ZC3H12A

Column: 13555_2024_1097_MOESM1_ESM.pdf-1-Unnamed_9
Genes (13): AIM2 CCNB2 CH25H DLGAP5 INA ISG15 LIPG PCLAF RSAD2 SLC16A6 SPTLC2 TMPRSS11D UBE2L6

Column: 13555_2024_1097_MOESM1_ESM.pdf-2-CRYAB
Genes (10): ACSBG1 ADGRL3 ADRB2 AGTR1 FHL1 GSTA3 HSD11B1 IL37 PAMR1 SERHL2

Column: 13555_2024_1097_MOESM1_ESM.pdf-2-PCP4
Genes (10): CHP2 FAR2 PIP PLCB4 PLIN1 PLN RBP4 RNASE4 SEMA3G TNMD

Column: 13555_2024_1097_MOESM1_ESM.pdf-2-NCALD
Genes (8): ADIPOQ CDHR1 CLDN8 ENTREP1 FADS2 GPRASP1 ID4 SGCG

Column: 13555_2024_1097_MOESM1_ESM.pdf-2-IFI44L
Genes (11): CHI3L2 CKS2 CRABP2 DNASE1L3 GALNT6 KIF18B KLK8 PBK SERPINA3 SLC6A14 UBE2C

Column: 13555_2024_1097_MOESM1_ESM.pdf-2-FPR1
Genes (11): ABCA12 ALOX12B CARHSP1 CCL22 EHF FUT2 IFI6 KIF4A KLK13 RAB38 SLC7A11

Column: 13555_2024_1097_MOESM1_ESM.pdf-2-GZMB
Genes (11): HAL HK2 HMMR HMOX1 HSD17B2 IFI27 IFIT1 IFIT3 IL1B PRSS53 VSNL1

Column: 13555_2024_1097_MOESM1_ESM.pdf-2-KRT6B
Genes (11): ARSF CCNE1 CXCL9 KRT16 KRT17 LCN2 LTF LYN LYZ MMP12 MXD1

Column: 13555_2024_1097_MOESM1_ESM.pdf-2-SAMD9
Genes (9): ACP3 ADAP2 CEP55 CHRNA9 DDX60 EPN3 FLVCR2 HERC6 MREG

Column: 13555_2024_1097_MOESM1_ESM.pdf-2-RRM2
Genes (10): CCL18 CCL20 CCL4 CFB S100A12 S100A2 S100A8 S100A9 SERPINB3 SERPINB4

Column: 13555_2024_1097_MOESM1_ESM.pdf-2-SQLE
Genes (10): AURKA PHLDA2 STAT1 TCN1 TGM1 TGM3 TOP2A TPBG TTK UPP1

Column: 13555_2024_1097_MOESM1_ESM.pdf-2-SLC7A5
Genes (10): APOL1 CCNB1 GGH KYNU MICALL1 NETO2 OASL RDH16 RGS20 VNN1

Column: 13555_2024_1097_MOESM1_ESM.pdf-2-CDK1
Genes (10): CDC20 DSC2 FGFBP1 GBP1 HS3ST3A1 IL4R MELK MX1 SCO2 SLC16A10

Column: 13555_2024_1097_MOESM1_ESM.pdf-3-MAD5
Genes (12): AASS CDH3 DHRS9 FAM13A KIF20A MPHOSPH6 NAMPT PDZK1IP1 PPIF PSME3 RASGRP1 UST

Column: 13555_2024_1097_MOESM1_ESM.pdf-3-Unnamed_0
Genes (12): CENPA CENPE CENPF CXCL13 FBLN5 FST GLRX3 IFI30 IFI44 POLR3G SORBS1 TXNIP

Column: 13555_2024_1097_MOESM1_ESM.pdf-3-Unnamed_1
Genes (12): ADIRF CHEK1 CHI3L2 CKAP4 FERMT2 KIF2C PLAAT3 RAB31 TPPP UBE2C WIF1 ZWINT

Column: 13555_2024_1097_MOESM1_ESM.pdf-3-Unnamed_2
Genes (12): ADRA2A COX7A1 CPE CRABP2 CRAT CRIP1 CRY2 CRYAB CSF2RB CTPS1 KIF18B SLC31A1

Column: 13555_2024_1097_MOESM1_ESM.pdf-3-Unnamed_3
Genes (12): AGTR1 DNASE1L3 DPYSL3 DSC2 DSG2 DSG3 ECM2 ECT2 EFNB2 HBEGF TSC22D3 TYMP

Column: 13555_2024_1097_MOESM1_ESM.pdf-3-Unnamed_4
Genes (12): ALDH1A3 ALDH3A2 ALDH3B2 EFEMP1 FABP4 FABP7 FBLN1 FCGR3B FGF13 FHL1 HSPA4L LAMB4

Column: 13555_2024_1097_MOESM1_ESM.pdf-3-Unnamed_5
Genes (12): CBX7 DAAM2 ETHE1 HYAL4 LRRC8B SRGAP2 SYNE1 SYNM TNS2 TRIM2 TTC9 ZFPM2

Column: 13555_2024_1097_MOESM1_ESM.pdf-3-Unnamed_6
Genes (12): ASPM FAM149A GABRP HIGD1A HSPA12A IFI6 KANK2 LMOD1 PAMR1 RAI14 SERHL2 SLC39A6

Column: 13555_2024_1097_MOESM1_ESM.pdf-3-Unnamed_7
Genes (12): ADAMDEC1 GK GM2A GNA15 GPC3 HPGDS IL36A IL37 LAMP3 NBEA PDCD4 TNFRSF21

Column: 13555_2024_1097_MOESM1_ESM.pdf-3-Unnamed_8
Genes (12): CFH ERO1A GMPPB GZMA GZMB HAL HK2 HLA-DQB2 HMGCS2 IL19 LMCD1 NRBF2

Column: 13555_2024_1097_MOESM1_ESM.pdf-3-Unnamed_9
Genes (12): APOC1 APOD APOE ID4 IDH3A IFI16 IFI27 IFIT1 IFIT3 IGFBP6 IL1B IL1RN

Column: 13555_2024_1097_MOESM1_ESM.pdf-3-Unnamed_10
Genes (12): ARG1 ISLR IVL KCNJ15 KIF11 KIF2A KIT KLRB1 KPNA2 KRT6A KRT6B SFT2D2

Column: 13555_2024_1097_MOESM1_ESM.pdf-4-DDX39A
Genes (26): ABCA8 ARSF CDKN3 CDO1 CORO2B EPCAM IRF9 LAMC3 LRRC17 LSP1 LTB LTF LYN LYZ MAD2L1 MAP1B MATN2 ME1 MEOX2 MXD1 MYL9 NDC80 RCAN2 SPON2 STS TRIM22

Column: 13555_2024_1097_MOESM1_ESM.pdf-4-RAD51AP1
Genes (26): ATP12A ATP1A2 CCL27 CTSC HPSE HSPH1 IFI44L MALT1 MUC7 MX1 MX2 MYD88 MYH11 MYLK MYO5A MYOC NAP1L2 NAP1L3 NFIB PNP PPARGC1A RAI2 RPP40 SCGB1D2 SUB1 ZNF273

Column: 13555_2024_1097_MOESM1_ESM.pdf-4-TREX2
Genes (25): ADH1B AHNAK2 CCR7 CKS2 CLCN3 CNN1 CYB5R2 CYB5R4 DTL GALNT6 GINS2 NRN1 NUSAP1 OSR2 PCP4 PDGFRL PEG3 PER1 PGD PHYH RHCG SERPINA3 SLC6A14 TPPP3 ZNF573

Column: 13555_2024_1097_MOESM1_ESM.pdf-4-CYP2C18
Genes (26): ACP5 ASPN CFD COCH CRCT1 CYP2E1 CYP2J2 CYP4B1 DBN1 DIO2 DMD DNM1 FXYD6 OLFML2A P4HTM PLSCR1 POLB POLE2 PON2 PPARD PRUNE2 RETREG1 SAMD9 SMOX SPTSSA XAF1

Column: 13555_2024_1097_MOESM1_ESM.pdf-4-EIF4EBP1
Genes (25): ALAS1 ALCAM APOBEC3A CAMK2N1 CHRNA9 DDX60 EIF5 EMX2 EN1 ENO2 EPHB2 EREG F12 F3 FERMT1 FLVCR2 FRMD4A LRRC59 MCM10 MFN1 MREG PRELP SERPINB1 SMPD3 SYBU

Column: 13555_2024_1097_MOESM1_ESM.pdf-4-ENPP4
Genes (26): ACSBG1 ADGRL3 AKR1B10 ATP10B BMAL2 CHPT1 COBL CTNNBIP1 DIP2C FOXC1 FOXE1 FOXM1 GPD1L IL36G KLK10 KLK6 KLK7 OLFML3 PRSS3 PRSS8 PSMB10 SEMA3G TMPRSS4 TPX2 TTC39A ZNF423

Column: 13555_2024_1097_MOESM1_ESM.pdf-4-DDAH1
Genes (26): ALOX12B BCL2A1 BDH1 CARHSP1 CCND1 FRZB FUT1 FUT2 FUT3 KIF4A PANX1 PDSS1 RAB38 RBP4 RGS1 RIGI RNASE4 RRM2 S100A12 S100A2 S100A8 S100A9 S100P SERPINB3 SERPINB4 SLC7A11

Column: 13555_2024_1097_MOESM1_ESM.pdf-4-ZBTB20
Genes (25): ABCA12 AMD1 CLEC7A CNNM4 EHF GATA3 GATA6 GBP1 GCH1 GHR GINS3 IFIH1 IL36RN NCAPG NOD2 PCOLCE2 PRSS22 RTP4 SAMSN1 SGCG SHC1 SLC5A1 STIL TIMM13 TNMD

Column: 13555_2024_1097_MOESM1_ESM.pdf-4-GPD1
Genes (26): AAMDC ANG AURKA BLNK BTC BUB1 CXCL1 CXCL2 GPX2 GSTA3 GSTM5 MRPL42 PYCARD SLCO3A1 SPTAN1 SQLE SRM SRPK1 ST14 STAT1 STAT3 STXBP6 SULT2B1 TAGLN TCF7L2 TCN1

Column: 13555_2024_1097_MOESM1_ESM.pdf-4-HMOX1
Genes (26): ACACB ACADL ACTG2 BIRC5 C7 CLEC3B HMOX2 HOXC6 HSD11B1 HSD17B1 HSD17B2 HSPA4 ID1 IRF8 PHLDA2 PRSS53 TOP2A TPBG TPM1 TPM2 TSPAN8 TTK TUBG1 TYMS UCHL3 UGCG

Column: 13555_2024_1097_MOESM1_ESM.pdf-4-IL4R
Genes (26): AQP5 AQP9 BHLHE41 C1orf115 CHAC1 CXCL10 CXCL8 CXCR2 E2F8 GDPD3 IDO1 IL13RA1 INHBB IRF1 IRF7 ISG20 MAPKAPK3 NLRX1 OTUB2 PGBD5 PRRG4 RNF128 SHROOM2 STEAP4 WDR77 ZBED2

Column: 13555_2024_1097_MOESM1_ESM.pdf-4-KRT16
Genes (26): ACOX2 APOL6 CALML3 CASP1 COL21A1 FADS1 FAM117A FZD7 GFOD2 KRT17 KRT19 LAD1 LCK LCN2 LDLR LEPR LGALS3BP LMNB1 LPL LRP4 MFAP5 NETO2 PUDP SLC7A5 SSPN TCF7L1

Column: 13555_2024_1097_MOESM1_ESM.pdf-5-SCGB2A2
Genes (17): ABCC1 AOC3 ASPA CXCL9 LGR5 MAP3K9 MKI67 MMP1 MMP12 MSMB MYO1B NR3C2 OASL PDLIM4 RDH16 RGS20 TSPYL5

Column: 13555_2024_1097_MOESM1_ESM.pdf-5-OAS1
Genes (17): ANGPTL4 ATP6V0A4 CD207 CDK5R1 FCGBP GGH KCNK5 OAS2 OAS3 OGN OMD OVOL1 PLA2G3 PLLP SCEL TNFSF10 VNN1

Column: 13555_2024_1097_MOESM1_ESM.pdf-5-PI3
Genes (17): CCNA2 CCNB1 CCNE1 CH25H FXYD1 KYNU PIK3C2G PIP PLAT PLCB4 PLIN1 PLN PLP1 SELENBP1 SERPINB13 SERPINB8 SGCE

Column: 13555_2024_1097_MOESM1_ESM.pdf-5-ACPP
Genes (17): CD1A CDCA8 CEP55 CLDN8 EPN3 HERC6 INA LARP6 N4BP2L1 NMI PLCXD1 PPP1R3C PRC1 SLC16A6 SUSD4 TMEM255A TMEM40

Column: 13555_2024_1097_MOESM1_ESM.pdf-5-PRKAR2B
Genes (17): ADAP2 AURKB CCNB2 CD2 CD3D CDHR1 CENPN CHRDL1 MAPK13 MYO5C PBK PDGFC PECR PRKCQ PRODH RSAD2 ZNF415

Column: 13555_2024_1097_MOESM1_ESM.pdf-5-PGLYRP4
Genes (16): CD83 CEMIP FAM234B ITGBL1 MFHAS1 PELI2 PSMD12 PTTG1 RAB27A RABGGTA RABIF SMAGP SPC25 SQOR TRIP13 UBE2L6

Column: 13555_2024_1097_MOESM1_ESM.pdf-5-CCL4
Genes (16): AIM2 CCL18 CCL20 CCL22 CHP2 CIDEC CYP7B1 ENTREP1 FADS2 FKBPL LIPG PRDM1 SDC2 SDC4 SELL TMPRSS11D

Column: 13555_2024_1097_MOESM1_ESM.pdf-5-SLC14A1
Genes (15): APOBEC3B CD34 FSCN1 HOMER1 KIF23 NFE2L3 SLC16A1 SLC18A2 SLPI SOD2 SPRR1A SPRR1B SPRR3 SPTLC2 ZSCAN18

Column: 13555_2024_1097_MOESM1_ESM.pdf-5-TFAP2B
Genes (16): ARHGEF10 CLCA2 DLGAP5 GPRASP1 ISG15 PCLAF TGFA TGFBR3 TGM1 TGM3 TIMP3 TIMP4 TK1 TLE2 TLE3 TSPAN7

Column: 13555_2024_1097_MOESM1_ESM.pdf-5-VSNL1
Genes (15): CA6 CDC6 CDK1 CXCR4 FZD5 GINS1 IFRD2 LRP8 MELK NUAK1 TRIM14 WARS1 WFS1 WNT5A ZBTB16

Column: 13555_2024_1097_MOESM1_ESM.pdf-5-TMC5
Genes (16): AMMECR1 CDC25B EFHD1 EPHX3 ESRP2 FGFBP1 FOSL1 HS3ST3A1 JADE1 KIF14 PDGFD PLBD1 SLC23A2 TNIP3 ULBP2 ZC3H12A

Column: 13555_2024_1097_MOESM1_ESM.pdf-5-NCALD
Genes (15): ADIPOQ APOL1 BCAR3 CD48 CDC20 CILP CST7 ITM2A LMNB2 MICALL1 PHYHIP RECK SCO2 SORBS2 TUBB6

Column: 13555_2024_1097_MOESM1_ESM.pdf-6-Unique_TNF
Genes (7): AASS CDKN3 DNAJB6 KIF20A PDZK1IP1 PPIF UST

Column: 13555_2024_1097_MOESM1_ESM.pdf-6-Unnamed_0
Genes (7): CCL27 CENPE CENPF DBF4 POLR3G RAD51AP1 SPAG5

Column: 13555_2024_1097_MOESM1_ESM.pdf-6-Unnamed_1
Genes (7): APOBEC3A CCN2 HBEGF KIF18B RAB31 SERPINB1 TREX2

Column: 13555_2024_1097_MOESM1_ESM.pdf-6-Unnamed_2
Genes (7): CEP68 DDAH1 FOXM1 GPD1L NCAPH TPX2 TTC9

Column: 13555_2024_1097_MOESM1_ESM.pdf-6-Unnamed_3
Genes (7): ABCA12 ASPM FUT2 FUT3 GCH1 GK IL36RN

Column: 13555_2024_1097_MOESM1_ESM.pdf-6-Unnamed_4
Genes (7): BIRC5 ERO1A HMMR HSD11B1 HSD17B2 IFIT1 IGFBP6

Column: 13555_2024_1097_MOESM1_ESM.pdf-6-Unnamed_5
Genes (7): IRF1 IRF7 JUNB KIF11 KRT15 KRT19 LMNB1

Column: 13555_2024_1097_MOESM1_ESM.pdf-6-Unnamed_6
Genes (7): DTL MATN2 MKI67 MMP1 MYO1B NUSAP1 PLAT

Column: 13555_2024_1097_MOESM1_ESM.pdf-6-Unnamed_7
Genes (7): CDCA8 CEP55 FERMT1 HJURP LARP6 MCM10 TMEM40

Column: 13555_2024_1097_MOESM1_ESM.pdf-6-Unnamed_8
Genes (7): BMAL2 KLK10 PBK PGLYRP4 SPC25 SQOR TMPRSS4

Column: 13555_2024_1097_MOESM1_ESM.pdf-6-Unnamed_9
Genes (7): AURKA BUB1 NCAPG PRDM1 PRSS22 SLPI SOD2

Column: 13555_2024_1097_MOESM1_ESM.pdf-6-Unnamed_10
Genes (7): TGFBR3 TGM1 TIMP3 TNNI2 TOP2A TPM2 TTK

Column: 13555_2024_1097_MOESM1_ESM.pdf-7-NPM3
Genes (5): AUNIP CENPA EPHX3 NDC80 STEAP4

Column: 13555_2024_1097_MOESM1_ESM.pdf-7-CKAP4
Genes (5): ADIRF CWH43 KIF2C MFAP5 ULBP2

Column: 13555_2024_1097_MOESM1_ESM.pdf-7-IL1RN
Genes (5): CD83 CXCL10 IL13RA1 ITM2A TRIP13

Column: 13555_2024_1097_MOESM1_ESM.pdf-7-SYBU
Genes (5): CDK1 CENPN DLGAP5 FAR2 GINS1

Column: 13555_2024_1097_MOESM1_ESM.pdf-7-RAB27A
Genes (5): CDC20 CDC6 KIF14 RNASE4 SDC4

Column: 13555_2024_1097_MOESM1_ESM.pdf-8-Unnamed_0
Genes (11): CHEK1 FAM13A FBLN5 IFI30 IFI44L KIF18B KIF2C MALT1 PDZK1IP1 POSTN TRIM22

Column: 13555_2024_1097_MOESM1_ESM.pdf-8-Unnamed_1
Genes (11): ALDH3A2 APOBEC3A DSC2 F12 FCGR3B FOXE1 HBEGF SERPINB1 SLC26A2 TPX2 TYMP

Column: 13555_2024_1097_MOESM1_ESM.pdf-8-Unnamed_2
Genes (11): ANG CARHSP1 CEP68 FOXM1 GBP1 GHR KIF4A LAMP3 NCAPH ORC6 RIGI

Column: 13555_2024_1097_MOESM1_ESM.pdf-8-Unnamed_3
Genes (11): CFH CXCL1 CXCL2 CXCL8 GSTM3 HMMR ID1 IDO1 IFI16 IFIT3 IL1B

Column: 13555_2024_1097_MOESM1_ESM.pdf-8-Unnamed_4
Genes (11): CXCL10 CXCL9 FADS1 IRF1 ISG20 KIF11 LGALS3BP LMNB1 LYN MEIS1 STS

Column: 13555_2024_1097_MOESM1_ESM.pdf-8-Unnamed_5
Genes (11): BDH1 CCL2 CCL22 CFB CHP2 RNASE4 RTP4 SDC2 SERPINB4 SLAMF7 SPC25

Column: 13555_2024_1097_MOESM1_ESM.pdf-8-Unnamed_6
Genes (11): BUB1 CLEC7A IFIH1 NCAPG SLC12A2 SOD2 STAT1 STAT3 TTK TYMS WARS1

Column: 13555_2024_1097_MOESM1_ESM.pdf-8-Unnamed_7
Genes (11): APOL6 BHLHE41 C1orf115 CACNA2D1 CASP1 FAM117A GAN GPR68 PRRG4 RNF128 STEAP4

Column: 13555_2024_1097_MOESM1_ESM.pdf-8-Unnamed_8
Genes (11): ABCC3 APOL1 CASP7 CCNA2 CCNB1 CDCA3 CH25H GGH NMI OASL TNFSF10

Column: 13555_2024_1097_MOESM1_ESM.pdf-8-Unnamed_9
Genes (8): AIM2 AURKB CDC25B KIF14 NUAK1 PTTG1 RSAD2 UBE2L6

Column: 13555_2024_1097_MOESM1_ESM.pdf-11-UC_Upregulated
Genes (7): CXCL3 LCN2 PI3 S100A8 S100A9 SERPINB5 TCN1

Column: 13555_2024_1097_MOESM1_ESM.pdf-11-Unnamed_0
Genes (7): BCL2A1 CXCL2 CXCL6 IL1B MMP9 SERPINA3 VNN1

Column: 13555_2024_1097_MOESM1_ESM.pdf-11-Unnamed_1
Genes (7): CFB GBP1 GZMB PDZK1IP1 S100P UBD ZC3H12A

Column: 13555_2024_1097_MOESM1_ESM.pdf-11-Unnamed_2
Genes (7): AIM2 ANXA1 APOL1 GBP5 SELL TDO2 TNC

Column: 13555_2024_1097_MOESM1_ESM.pdf-11-Unnamed_3
Genes (7): CSF2RB MTCL1 NCF2 PIM2 PLAU PLEK ZBP1

Column: 13555_2024_1097_MOESM1_ESM.pdf-11-Unnamed_4
Genes (7): BHLHE40 BIRC3 HLA-DRA LYN RAB31 S100A11 SAMD9L

Column: 13555_2024_1097_MOESM1_ESM.pdf-11-Unnamed_5
Genes (7): CASP1 DAPP1 ELL2 IFITM1 PSMB9 TRIB2 WARS1

Column: 13555_2024_1097_MOESM1_ESM.pdf-11-Unnamed_6
Genes (7): BST2 C1R CASP4 HIF1A LCP2 PTPRC SNX10

Column: 13555_2024_1097_MOESM1_ESM.pdf-11-Unnamed_7
Genes (7): ARHGDIB CARD6 HCLS1 ISG20 LAMP3 LCP1 TRIM22

Column: 13555_2024_1097_MOESM1_ESM.pdf-11-Unnamed_8
Genes (7): CXCL1 CXCL8 KYNU MX2 STAT1 TNIP3 UBE2L6

Column: 13555_2024_1097_MOESM1_ESM.pdf-11-Unnamed_9
Genes (5): CHI3L1 DUOXA2 IDO1 MMP12 SLC6A14

Column: 13555_2024_1097_MOESM1_ESM.pdf-12-RA_Upregulated
Genes (10): CEMIP CFB GBP1 GNA15 ISG20 LYN S100A9 STAT1 TRIM22 UBD

Column: 13555_2024_1097_MOESM1_ESM.pdf-12-Unnamed_0
Genes (10): BLNK CTSC DENND2D MREG NMI PCLAF RASGRP1 TYMS UBE2L6 ZWINT

Column: 13555_2024_1097_MOESM1_ESM.pdf-12-Unnamed_1
Genes (10): ATOX1 CD47 CTSL CYTIP MYD88 SLC31A1 SMCO4 SNX10 THY1 TNFSF10

Column: 13555_2024_1097_MOESM1_ESM.pdf-12-Unnamed_2
Genes (10): ABCG1 CCL5 CD52 FKBP11 GZMK IL2RG LGALS2 NCOR2 SEL1L3 SLAMF8

Column: 13555_2024_1097_MOESM1_ESM.pdf-12-Unnamed_3
Genes (10): ADA2 CD247 CD27 CSK DOCK2 HCK ITGB2 LILRB2 MICB MYO1F

Column: 13555_2024_1097_MOESM1_ESM.pdf-12-Unnamed_4
Genes (10): ARHGAP25 CRLF3 CRYBG1 EVI2A IL10RA NCF2 PARP12 RACGAP1 TAP1 TNFAIP8

Column: 13555_2024_1097_MOESM1_ESM.pdf-12-Unnamed_5
Genes (10): ACOT7 ARPC1B CORO1A LCP1 PLEK PSMB10 PSMB8 PSMB9 SRGN SYK

Column: 13555_2024_1097_MOESM1_ESM.pdf-12-Unnamed_6
Genes (10): CD8A CSF2RB CST7 FYB1 IRF8 LCK LCP2 PIM2 PTPRC RAC2

Column: 13555_2024_1097_MOESM1_ESM.pdf-12-Unnamed_7
Genes (10): AIM2 BIRC3 CCR5 CCR7 GZMH IL7R RHOH SAMSN1 SASH3 SELL

Column: 13555_2024_1097_MOESM1_ESM.pdf-12-Unnamed_8
Genes (10): APOL1 CD2 CD3D CD48 CXCR4 GZMA IFI27 KYNU OAS2 SERPINA1

Column: 13555_2024_1097_MOESM1_ESM.pdf-12-Unnamed_9
Genes (9): ADAMDEC1 CCL18 CXCL10 CXCL13 CXCL9 LAMP3 MMP1 RRM2 TYMP
